Paper: PMC11527618
Source: Rummagene, which extracts columns of genes from supplementary tables. Genes are given as human symbols even where the study used another organism, and not in the table's order.

Column: Table1.xlsx-Sheet1-Antibody
Genes (10): CEACAM8, CD68, CD8A, LAMP3, CD4, CD163, CD274, NSG2, CD86, CTLA4
